Paper: PMC10158796
Gene lists read by software from the paper's tables and supplementary files (Rummagene). Names were converted to human gene symbols, whatever the organism studied; row order is not kept.

Column: crc-22-0301-s06.xlsx-Sheet1-gene_Symbol
Caption: nonessential genes to be depleted exclusively in the two SMAD4-negative cell lines (Fig. 4A; **Supplementary Table S6**)  94 Putative synthetic lethal genes identified in the screen  Click here for additional data file
Genes (94): FURIN, DCAF7, VDAC1, RNASEH2A, SAMD4B, WDR5, YAP1, MARK2, NCOA6, ITGB5, MED17, AURKAIP1, TAF5L, MEN1, SLC20A1, HSF1, NR2C2AP, CDK2, KLF5, TCF7L2, PHAX, MRPL41, EIF2B4, CTNNB1, SMARCB1, SNRNP40, INO80, SNRNP48, RPL41, DNAJC11, ATP6AP2, TOMM70, ERAL1, KDM5C, NMNAT1, CTCF, SLC25A22, NUP98, COP1, SFPQ, UBE2D3, WARS2, NFRKB, EIF5AL1, TAF6L, DDX1, IMPDH1, AP2M1, PAGR1, GEMIN2, NSMCE3, TAF3, YBX1, AK4, XRCC3, MBTPS2, ZPR1, NUP153, PTDSS1, WNK1, PTBP1, PELP1, NIFK, PHF12, MYBL2, SRSF6, PSME3, CNOT9, PKD1, TSFM, RPTOR, TADA2B, GBF1, UCHL5, MRPL20, EBNA1BP2, POLG2, PRUNE1, UBR4, MRPL9, COASY, PSMD6, AP1G1, EIF4B, RNF4, POLD2, TERF1, DOT1L, POLR1F, GTF3C4, RAB10, PSMD2, RNASEH2C, MCM2
